Paper: PMC10020566
Gene lists read by software from the paper's tables and supplementary files (Rummagene). Names were converted to human gene symbols, whatever the organism studied; row order is not kept.

Column: 41467_2023_37129_MOESM9_ESM.xlsx-Figure_4c-Figure_4c
Genes (1679): SLC35B1 CXCL9 TENM3 ATP6V0B PLCXD2 ANTKMT PRRC2C CLASRP TMEM59 BCL7B FARP2 CACNG7 HEXB SLFN5 GPT2 ARSB BBS12 TMEM106A FAM171B ALCAM TBC1D5 RILPL2 UBALD1 MMADHC CNOT4 NUB1 SHMT2 SAP130 RBM22 MSLN ABI3BP LENG8 GNE MSH5 NTPCR ZDHHC1 GABRE PHTF2 STK40 SLC9A8 OASL IL33R DNAJC10 ENDOD1 TMCO4 RRP1B MTURN DTX3 PRDM9 TMEM151B RIDA RUNX1T1 AFG2A ANKRD52 PPID NR1H3 NCAPG TMX4 FXN ATF3 RESF1 ANKRD12 ICE2 ASAH2 EMB B2M HOXC4 STARD4 RBM4 WHAMM ARID1A POU3F1 ENPP2 SLC26A11 SLC35C1 SNRPA ARL6IP5 NDUFAF8 BICRA PEG10 LETM2 GBP2 GALNT15 PLEKHA4 PEAK1 BCL9L INSIG1 CBX3 NRG1 CIB1 GNG10 TPR ZNFX1 IRF2 ATF7IP ATM HACL1 TMEM263 NDUFS4 RNF19B PRADC1 TET2 CCNB2 ARMC6 CNBD2 ALOXE3 ZC3H7B ETNK1 AKAP12 HMOX1 ZFHX2 UQCRFS1 ECHS1 GEM SNRPB NDUFC2 IL15 DNAJC15 CEP250 ATXN2L SRA1 ANKRD11 PHF12 LCK AEN EML2 KLC2 TCERG1 CARMIL1 FAM219A RHEBL1 MRPS33 IDH2 RNH1 MATN2 CSNK2B AKAP9 NFRKB MVB12A SETD2 BRD4 VARS1 STARD3NL SGSH WDR75 PBK ANKLE1 ILF3 SLC35G1 TMEM229B FOXO4 AGRN DAXX S100A13 ANTXR1 ZC3H13 PARP12 B4GALT4 PARP3 ELMO1 TTC5 EIF4B NEU1 NQO1 ENPP4 TRIM46 PQBP1 ACADS PWWP2B OXCT1 EXTL1 ANKRD13B MIDN PSMG3 CYB5A STARD3 CCDC137 DDX24 ARMCX6 SCO2 RPL9 TMEM184B SDF2 TACC2 TCIRG1 CHD1 FBRSL1 TMEM150A SRPK1 SCP2 FILIP1L CACNB1 NOL8 BPHL TOR1AIP2 NDUFB6 BRMS1 GPNMB RNF25 SLC25A28 KRI1 MBD6 RASGEF1B GMNN DDT AK4 UBE2L6 EGLN3 TENT5A ERAP1 IRF5 SELENOH CHAC2 FBXO2 SNRPE ATOX1 TFAP2A MTX2 DGKE NUCB2 DIAPH2 OAZ1 PINK1 ANKFY1 EXOC6 PAFAH1B3 TNNT2 BBS7 HIVEP3 PCDHGC4 MCOLN1 GTF2F1 ANKRD34A SPACA6 MRPL33 CCNG2 HINT3 SEMA3E BAK1 SGF29 ATP5MG TAF4B NSG1 TMEM65 TLE4 CNPPD1 CEP20 KRT19 SNAPC4 UCP2 SLC25A22 DHX58 SLC25A17 FOXC1 PAX3 PAPSS1 GGH PRUNE2 LCAT WNT6 BOK SAT1 AUP1 LGALS9 GATA3 P3H4 TECPR2 LST1 ASB13 CABIN1 IMP3 ATL3 TAP2 KAT2A HERC1 KCNMA1 GPM6B PXDC1 CAMSAP1 CIART GLO1 B4GALT3 AAMDC ID1 ALDOC CHD6 GLOD4 TPST1 CYP26A1 INSIG2 NAT10 HMGN1 OGFR MTSS2 EML1 CYB5R1 SLIRP TAP1 PSME1 GATA4 VCPIP1 SLC38A7 TRMT1L DIPK1A RPA3 PRKCE CXCL5 ATXN7L2 XPO6 GTF2H5 MAST4 HECTD4 DNAJC2 BAZ2A SCAF4 BUD13 RPL35A PDK1 AIDA SKP1 CLIC5 ABTB1 NOTCH2 RPUSD1 PGGHG SLC7A1 CUTA IFI35 TNC PAQR3 SLC38A1 CPQ NDUFB3 FBXL16 ADK NDOR1 SCD5 COMMD8 LRRK1 MLXIP IFIT2 METTL23 TRRAP UPF2 BAHCC1 BAG3 DCP2 VBP1 RNF135 CRIP1 KLHL30 NAGA HELQ FRYL PXYLP1 GPER1 DEPTOR VHL IRF7 ZBP1 PCDH19 ITFG2 COX7C ZMIZ1 TAF13 TMED1 SAP25 HAP1 COPG2 CALR CD74 ZRSR2 NDEL1 CASP4 EN1 USP42 YJU2B ANKRD17 ZNF318 BAZ1A NME3 NFKBIB HOXB5 SLC25A37 UBQLN4 RPS20 SNRPD2 PSME3IP1 S100A6 ARHGAP26 GRN HSPB6 GSDMD GNL3 COX18 TMEM198 CIZ1 RNASEL HIVEP1 HES6 TAF3 CLCN7 TSC1 MVD IQGAP2 FBL SFXN2 PARP10 MDN1 ANKS1A ITPA N4BP1 EEF1AKMT1 MRPS16 IQSEC1 NOLC1 CDK18 COL4A6 HECW2 DCK TBC1D22B NCBP2 UBP1 AAK1 CDKL5 DAP3 ARV1 GDAP1L1 SULF2 ABRAXAS1 ARHGAP31 CTNNAL1 NDFIP1 DCN MBOAT2 NPHS2 ALG10B ALKBH7 RIGI UQCR10 DEAF1 ZGPAT PKP3 FAABTP IFI27 MANBA LY6S CDKN3 MRPS2 SLPI MED19 ACSS2 YLPM1 SLC6A9 ASCC3 MYBBP1A ZSCAN22 MINDY2 NKTR TTC32 MYO19 FZD5 PRAMEF25 UBR4 DOK4 TMEM140 ARHGAP24 TRIB3 DENND1A SLC35B3 RPS27A RRBP1 CSPP1 ZC3HAV1 SP110 USP18 PRRC2A TSPYL2 RPF1 FOXP4 GABARAPL2 ATP5MF BCL9 KMT2C NUBPL CFAP91 TOP1MT STON2 TVP23B SNRPC PIGP HOXC9 MEDAG GLT8D1 CBX8 RPS8 CCDC57 FAM219B WDR90 SETD6 TRIM59 ABCF2 RPL38 ZC3H3 POLE4 ARHGAP18 MPC2 NUDT7 RPLP1 SAFB2 CENPA VAMP7 SYAP1 ITPR1 SAMD9L ZFPL1 DMAC2 CDSN ELP6 PTPN23 PLCL1 ZZEF1 BACE2 THBS1 KAZALD1 ADAMTS2 PARP9 TGFB1I1 CCDC25 GNL3L RBM3 LYST ZYX NABP2 RPS4X PARP8 IFIH1 AFF1 H2AZ2 PRKAR2B NOC2L PERM1 GATD1 SPCS1 ATP5MJ DIPK1B ACTR10 OAZ2 TXN NDUFB2 OTUD3 CEBPB LYSMD2 PLXNA2 FAAP24 NUCLEOLIN INPP1 ACSL6 LDLRAD3 PEX5 VAC14 MRPS14 AP5Z1 TUT7 ELOC SLC25A19 GIT1 WDR74 ADAR SRSF9 AQR SLC7A5 SMG7 DECR1 ANXA2 NGLY1 CYP39A1 WDFY1 UBOX5 DDIT4 SIRT1 ABITRAM PFKM SIX1 NLE1 CBLL1 KMT2D BOD1L1 UBE2A POLR1A RHOBTB3 DTYMK GRHL1 SCOC CCNT2 NMI PRMT5 FLVCR2 CDK12 MXD3 GBP4 ABCB8 SP100 BBIP1 HADHB PRAG1 UQCR11 IFI44 TLR4 RERE QTRT1 METTL9 TMEM64 FKBP14 STEAP4 ING1 GAREM2 NT5E CAPN15 GBP5 GTF3C6 TUBB2B ITM2B CGAS MCM10 FBXO39 TAF1A TM4SF1 TJP1 HILPDA FLNB GFRA1 GBP7 ZFHX4 PARP11 BCL10 FBXL18 NPC2 ATAT1 KAT6A TNRC18 NAA25 SDHD NDUFA1 TSPAN4 PPA1 KLC3 SRRM1 RAI1 E2F4 RECQL4 PMM2 PSMB10 INTS9 SNX25 RAB5C P2RX7 INO80 C3AR1 ARL6IP1 FSBP ANKS6 HELZ IFIT1 PNPLA2 RHOU UTP14A TEX9 TSEN15 TMEM218 ARHGAP33 PTS NFIA FRMPD4 OTUB2 PPRC1 IL15RA ARID5B CHD2 CDC50A ANKRD46 CCDC90B SPTSSA ZCCHC2 PPP1CB SUGP1 DDX60 NOL6 SQLE LYAR NCOR1 NCKAP5 DDIT3 MSMO1 ELL ZBTB2 RSPH9 SCAMP1 SEC61G WARS1 LRP2 QPCT LARP1B HNRNPH3 UNC50 COMMD6 DPP7 NARS1 FNBP4 RPS21 CACHD1 SF3A2 P2RX3 SMCR8 JDP2 SCNM1 CTH ZCCHC4 WNK1 FAM110B IRF1 CLUH ASCC2 OSR1 SAMM50 NUPR1 TGFBI AHCY ACOT2 GET3 CASP7 TAF15 SMG1 FBRS ROPN1L SP2 MRPL28 PRELP PROS1 TRIM56 GPS2 APOOL EIF2B3 DUT TCHP PTGR1 FAM193A TMED9 PTPN13 SOX12 ING4 SYNGR3 HMGCR PDLIM7 PANK3 TSLIG1 RAB27B IPO4 MED27 EPOP EPG5 GBP3 ATP5MC3 RPL10 TPD52 MCM8 STAT1 MISP RNF150 TMEM14C DCTN3 FAM3B HOXB6 RPL39 CHMP1A IDI1 KCTD1 TRIM25 DCLRE1C CIB2 SOS1 DLX2 RNF114 DLGAP4 DDX21 ISG15 FOSL1 RPP38 WAC PHACTR1 TRMT61A NAMPT UBE2D1 FAM174A LRRFIP2 RNF31 MPHOSPH10 IDH1 LRATD2 SYNE1 RPL34 PCSK9 UBA7 PROSER1 ITPR2 SLC30A1 RUSC2 VCPKMT RTL8B NGF KIN TRIM5 HOXB8 DNASE1L1 PCDH1 MOV10 TMEM242 ELF1 PSMB8 TTC17 TCEANC EML5 NDUFV1 SPP1 CMPK2 ELAC2 MRPS18B CHD5 LGR6 RPS23 KCTD13 RUNX1 CEP43 COL16A1 TUT4 IQSEC2 SLC16A3 CYCS PINX1 DYNLRB1 NOP14 DOT1L TCF7L1 RBBP6 BCAP29 SRM SEMA3B FMC1 SLC36A1 ZNF414 CHCHD10 MMGT1 S100A16 NXT1 ARPC4 PODNL1 ATXN7L1 PDRG1 ATP2A3 SLC25A27 ZSWIM7 RPS29 CMTR1 HYOU1 RABAC1 PARPBP IVD NSRP1 TGFBR3L SRP9 TRIM14 GREM1 GSN GATAD2A PPARGC1A PSTK BTG2 PAQR8 ZFYVE26 REXO2 NSMCE1 ANKRD55 SLC44A1 MOB1B NFAT5 UACA EMD VWF TMEM266 LYSMD1 SYNGR1 WDR7 SAMD4B YBX3 AVIL MKI67 ABCA5 RSAD2 YIPF4 SNX17 ZNF394 CCAR1 CAPG ZBTB21 CAMK2B IFT80 EP300 NDC80 OVGP1 ACTA2 TRIOBP UBAP2 ORMDL1 TMEM260 HMGA2 SDHAF4 ATXN2 GRHPR PRDX4 PHF20L1 NUDT9 FAM193B EHD4 NR1D1 TOM1 PTGIR TRAPPC6A TENM4 HIGD1A SPEN MPC1 DMAC1 RHOC HPRT1 HMGN5 LIMK1 HERC6 TM9SF3 ADAMTS13 GNPDA1 LGALS8 PTPN5 ZFYVE21 TFAP4 RPL13 NFS1 ART3 CLEC2D CHAC1 SLC6A8 EMILIN1 CPAP S1PR1 ANKRD37 LARP1 RITA1 SETD1B UBAP2L APBB1IP CIT PITHD1 IRGM GTF2A2 ACADM ADAMTS6 SURF2 PNPLA7 ENDOG CHERP RNF170 OAS3 NAV3 ALG8 CFAP210 HEATR1 MYC PIEZO2 PTPRT CREBBP LAMA3 ZSWIM1 COG8 RPS9 RHOBTB2 HS2ST1 SRRM2 RO60 DEPDC1B IMMP1L DDX55 FAIM CNOT3 DVL3 SYNE2 NOTCH1 NAV2 HOXB3 LIN7C PRDM4 SPATS2L FIP1L1 CDKL2 XYLB RBM25 NAA80 DBI NDUFA2 THAP3 NUP214 MCAT EFNA3 TRIM6 CEP162 TAPBPL PSMB9 DUSP5 LRP1 TFRC SERPINB9 MID1 ETFB TSPAN3 DDI2 ATP6V1G2 EPRS1 FDPS ZFP36L1 SNRPG CCDC159 ZSWIM8 GPATCH4 NIPSNAP3B MAFK CDKN2D ISOC1 KLF5 NLRC5 ITGAV CD274 MGST3 TANK SNRNP25 SLC7A11 DYNLT3 BIRC6 DST XRCC2 MUC1 SLX4 RPS19 NEURL2 ZFP69 TENT4A RPF2 SULT6B1 TMEM128 C1QTNF1 TAX1BP3 SELENOW C2CD3 SLC4A7 BLOC1S4 PSMB5 TANC2 NCKAP5L RCN2 ROGDI NCOR2 TAPBP RAD23B ARHGAP39 CPE RPS14 RNF213 GLT8D2 TGIF1 UTP4 PLEKHO1 PHF3 CYP26C1 POLR3K RREB1 BRD2 SLC38A12 BPTF PCGF2 OCIAD2 TMEM41B SPON2 GNPTAB EXOSC1 SCARB2 PTCHD4 SOCS1 ZNF319 BOLA1 MITD1 SLC35A1 COX6C MAMDC2 PPIA RPL23 GTF2H1 SYVN1 SESN1 ANXA1 SFI1 MAP1B CARM1 FANCC TSEN34 FLT3LG CRTC3 H3-3A RBM17 FAT1 H2AZ1 PNPT1 PDCD2L TICRR ABHD8 CSF1 MYCBP2 TIPE1 FAT4 POLR2A HELZ2 MAP1LC3A SLC24A3 LENG1 HAGHL BCORL1 PRDX1 GREB1L SLC71A2 DGKH ABCC4 COPS9 HR ASPA EBF1 GDF1 UQCC5 TRIM23 ANGPTL6 WIZ PEBP1 BRPF3 MEX3A CHURC1 CRYBG1 SECISBP2 PIGT GNL2 AKAP1 ANK2 GBP6 USP54 TMT1B WTIP NELFB ZFHX3 WFS1 EPB41L4B TRAPPC4 PI15 UGP2 DENND4A ASNS EPS15L1 ZDHHC2 SP140 PSME2 ADCK1 GATA2 ALDH16A1 GALE DDX54 TLK2 ATP5PO VAMP2 TASOR2 RAD9A TNFRSF12A LDHA CCRL2 DCTD ACAA2 SHARPIN COX7A2 PML IGIP PPP1R10 MADCAM1 TUSC3 TMEM60 WHRN RRP12 ARMC7 EMX2 GSE1 VAMP4 RNASEH2C ZBTB20 SORBS3 SLC48A1 BCLAF1 TOR1AIP1 COX5A COX14 TXNIP CD101 TLR3 TMEM86A SERAC1 ECH1 ALG12 VWA1 UQCRH TMEM209 CHD7 DLL1 LTV1 FAM199X BCL6 MAK16 AACS FLRT1 SLC2A9 TRAFD1 TMEM256 URB1 AXDND1 MTFR2 MNS1 MGARP RPL15 ALG1 PHKG2 HOXC10 AFTPH RP2 DDB2 PLEKHF2 KMT2A RMP64 GEMIN5 PCDHGA8 ZC3H18 TMEM45A PGAP1 AARS1 RBM26 MRPL30 TRMT2B COL4A5 CCNK EHD3 TGFBRAP1 POM121 ZBED3 THADA BID SEC61B ECHDC1 KMT2B DTX3L RPUSD2 HOOK2 NAPB BAZ2B GAB2 MVK AMHR2 GOLGB1 PPAN UTP25 DBNDD2 LMO4 GALK1 FAM222B SELENOK ALDH6A1 XPO5 STX1A TRAPPC2 MDH1 COL5A3 INO80E FAM53A DHRS11 NOL9 DCAKD POLQ TRAPPC6B TCOF1 SLC3A2 KLF15 FABP5 ERN1 S100A4 APC OAT BATF2 TRIB2 BNIP3L KLRG2 RDH14 TAF1D SAFB STX12 COXFA4L2 ZFP36 RAB39B YPEL1 TAOK3 PSME3 RPL22L1 BST2 FYRD1 TMX1 ATP10A COA6 CRTC2 EIF2AK2 DPY19L1 HSPB8 LHX6 MEGF8 SIPA1L3 CDA ZNHIT3 NDUFS3 LY6E SCNN1A SPSB1 COX6A2 CENPW SERPINF1 PRR3 QDPR NUDT13 LSS TMA16 ARHGAP45 AFF3 NLGN2 PRKAB1 MTR TAGAP TCIM PLOD3 NDUFA12 NIPA1 ZSCAN29 ISCA2 SAMHD1 ECSIT R3HDM1 PLSCR3 PLAU ETV6 SDHC MPG DYNC1H1 CENPP TMEM203 UEVLD SLC9A6 TRIM21 TESK1 FNDC3A RNF220 SYNGAP1 PARP14 PTPN21 MDC1 SLC67A2 NFKBIA FUNDC1 SHQ1 SRCAP RPS27 GNAI3 XAF1 SDAD1 USE1 ORAI1 DROSHA SETDB2 LAMTOR4 C1D SNRNP48 BPNT2 TRIAP1 RBM43 GPATCH1 FGL2 CREM KRT16 PPP1R11 TREX1 GON7 GMCL1 SLIT3 TMSB4X LEPROT TMX3 CMC1 STX3 INPP4B CDK1 FUNDC2 AGO2 SIK3 SRMS DNAJC8 ZMYM6 RHOG NOS2 EEF1B2 TSPAN17 MED1 ASB1 ANKRD24 PCMTD2 HIBCH WDR43 TRIM26 PPP1R15A REEP6 ABHD14B DENND6B PLA1A AFG2B ZFAND1 AQP1 MOAP1 AZIN2 CEP350 ULBP1 PRR14 IRF9 SLC2A3 RPS13 KIF21B TBC1D12 SMIM7 RINT1 ACADVL GNPTG FN1 VIM PFKFB3 RUNX3 COX4I1 GNS CILK1 AIMP2 PLS1 SIRAL2 NR2F2 HACL2 POLR2D CENPL RTP4 CDR2L IFIT3 NEXN ALG3 ATN1 EIF1AX UBE2T PIGL MECOM WDR6 CCNT1 RND2 HERC2 CKS2 DAPP1 CCND2 RNF225 CCNB1 AKNA RPL37A TEX30 TNFSF10 IFITM3 CELA1 PGK1 TEPSIN PSPC1 ADRA1B ATP8B3 PAM KARS1 ABHD17C MRPS24 TOR1B WDR45 ASB5 LGALSL MYO7A MAP1A TCTA METTL22 SDCBP CHCHD2 NUDT18 AMPD3 SIMC1 IRS1 GNG11 TPT1 MTPN KAT14 DCP1B PDE4A RFC4 SPC25 TERF2 ATP2B4 UBE2E3 ALKBH1 TOR3A COX7A2L ATP5PF RAB28 RANBP1 APOBEC1 PANK1 SSC5D HUWE1 NAA20 PTPN14 FBN1 PRX CCDC174 MED28 MGA TCN2 SMN1 RDM1 CD9 TNRC6C ETFA RBM19 HCFC1 ATF5 DYNLT2B MED12 ALDH3A1 ACACB HACE1 PSMB4 HNRNPA0 TMEM171 TMEM192 U2AF1L4 RRP9 CD276 SNX24 VILL MYOM2 PITPNM2 ETFRF1 SPAG1 HLX RBBP4 ACYP1 IDUA PCLAF SLC35F5 PGP MADD MYO10 ZCCHC7 ASXL2 SIRT6 ATP5F1E HSD3B7 CISD1 WRAP73 RHOJ GCHFR TM7SF2 RPS15A SNAI1 PLEKHN1 TOMM22 EBNA1BP2 BLOC1S1 VPS26A TARS1 VPS37B PCNA UQCC2 USP36 ABHD5 LMAN2L GCLC TMEM131 XDH SEC24B AKT1S1 ALG13 CAV2 G2E3 SRFBP1 DHX29 IL18BP SF1 CHMP6 NOP2 ALDH1L2 WDR62 SFT2D1 PUS3 DDAH2 FEN1 NOP56 PA2G4 ANPEP CREB3L1 ANKHD1 SERPINE1 STAT2 PALM2AKAP2 TOMM7 CCDC86 SPCS3 SARDH LRRC14B SNRNP70 TDRD7 MAX OAS2 SHISA5 NKRF RAB3D MPEG1 ATP13A1 OST4 NCOA6 NAIF1 NSMAF C2 PRPF38B CRYZ ACAT2 RBM38 ISG20 CXCL10 STARD5 MLKL NPC1 GADD45G NDUFC1 USP25 PIWIL4 GRK4 LEF1 TKFC SNAI2 AATF CFB EP400 CHMP4B TSFM RMDN3 GRINA LSM8 FXYD5 BOLA3 CIRBP TMEM151A LGALS3BP BMF
